Paper: PMC5014123
Gene lists read by software from the paper's tables and supplementary files (Rummagene). Names were converted to human gene symbols, whatever the organism studied; row order is not kept.

Column: emss-61632.nxml--Protease
Caption: nor MMP-2, -9, and -14 were inhibited in concentrations of up to 10 µM (**Table 2**)  Specificity of BK-1361 against other ADAM proteases and MMPsInhibition analysis of ADAM and MMP proteins using different concentrations of BK-1361ADAM8ADAM9ADAM10ADAM17MMP-2MMP-14
Genes (6): ADAM10 ADAM17 ADAM8 ADAM9 MMP14 MMP2
